Paper: PMC11984806
Gene lists read by software from the paper's tables and supplementary files (Rummagene). Names were converted to human gene symbols, whatever the organism studied; row order is not kept.

Column: ASC_59(1)_26-35.nxml-Table_1-Group
Genes (6): BAG6 C6orf47 CLIC1 GPANK1 MSH5 PRB3
